Paper: PMC12685026
Gene lists read by software from the paper's tables and supplementary files (Rummagene). Names were converted to human gene symbols, whatever the organism studied; row order is not kept.

Column: pnas.2517552122.sd03.xlsx-Sheet1-Unnamed_1
Genes (110): SLFN11, CHMP4B, RPLP0, OSTC, LMAN1, SSR1, STT3A, DNAJB4, BTG2, CRELD2, HSPD1, GUSB, LMO4, SLC2A1, SELENOK, SLC39A14, HSPA1B, HYOU1, RNF181, CALR, DNAJC10, UGDH, RBM42, STARD4, ATF4, XBP1, CHAC1, CEBPB, MIS12, DNAJB11, SEL1L, DNAJB1, HNRNPK, SOD1, TMEM50B, SUMO1, GCLC, ME1, PDIA5, ASNS, ERP44, TRIB3, HSPA13, VEGFA, B2M, DDIT4, YARS1, HERPUD1, MBNL2, SOD2, RPL13, ATF6, HSPA4L, HSP90AA1, SERPINH1, NQO1, SRPRB, PSMB1, HSPH1, FICD, ANAPC5, SUPT6H, PLEKHA6, CARS1, DNAJB9, DERL2, HSPA1A, IER5, SSBP1, PDIA4, THRAP3, SEC31A, GSR, UBE2D3, UFC1, CBX4, MANF, PON2, TXNRD1, SSR3, GAPDH, MTHFR, PIGT, ABCF2, DDIT3, GADD45A, SEC61A1, LDHA, EDEM2, HSPA5, HSPB1, PGK1, UFM1, PRDX1, SRP19, GCLM, PDIA6, CLU, ATF3, HSD17B7, WARS1, PPP1R15A, MRPL9, EIF4H, SEC23B, BAG3, SLC1A4, SQSTM1, TXN, TFRC
